Source: Rummagene, which extracts columns of genes from supplementary tables. Genes are given as human symbols even where the study used another organism, and not in the table's order.

Genes (6): BCL11A, CCR5, CD7, CEP290, MAP4K1, NDP
Column: v1.xml-Table_1-Target_gene

Paper: PMC7236621
